Source: Rummagene, which extracts columns of genes from supplementary tables. Genes are given as human symbols even where the study used another organism, and not in the table's order.

Genes (5): MUC2, LYZ, VIL1, EPCAM, CHGA
Column: main.nxml-Table_5-Gene_of_interest

Paper: PMC12305567
